Paper: PMC9708595 (part 10 of 25)
Source: Rummagene, which extracts columns of genes from supplementary tables. Genes are given as human symbols even where the study used another organism, and not in the table's order.

Column: 41380_2022_1621_MOESM2_ESM.xlsx-S1-gene_sets-Embryonic_GABAergic_Neuron
Caption: All **1**  Supplementary tables
Genes (1598): SLC35F2, SLC6A19, AP1M2, PDE6A, CHL1, CDC50B, GPR173, ADAMTS18, CYP27B1, KIF21B, ANKS1A, NCMAP, NANS, FARSA, CBLN2, IHO1, TRPA1, TSKS, PRR5, SYNE4, CHRNA7, ELAVL3, ACAP1, TEX30, PPP3R2, PLPPR3, OTX1, PLXNA1, ZNF423, TMEM200A, ZFP37, KNCN, HES7, RNASEL, UCHL3, NKD2, COL6A3, GPRIN1, DPF1, FAM124A, SLC26A6, THEM4, TIGD4, SLC45A2, B4GALT2, GLB1L3, HHIPL1, GADL1, PCDHGA9, NXNL2, ZBTB5, TMEM216, PRR3, ZNF821, ASIC1, DMBT1, PITX2, FAM131C, MRPL9, GPR85, LRRC75B, LCA5L, PAQR3, NECTIN4, EPB41L4A, FAM110A, TAFA2, SLCO4A1, INS, MT-CO3, SEMA4G, NT5DC2, ZNF248, L3MBTL4, HOOK2, NKX2-2, MAST4, VANGL1, ALKBH1, RAC3, TSPAN6, IL11, MCU, LRRC75A, EPHA8, KRT40, TRIM60, WNK2, YPEL1, ZNF567, MGAT4B, STMN2, ISL2, TMEM266, POU4F1, OASL, PRMT2, ELOVL3, ATP4A, G6PC2, CPEB2, NIPSNAP3A, DCTPP1, SLC22A12, CISH, PCDH19, ZNF606, EID1, RNF152, INA, ZNF575, SHANK2, KCNMB2, PRKAR2B, PFKFB1, SNX16, SOX14, CLMP, AMN, MAB21L1, RALA, PAQR9, LIN28B, MAD2L2, XKR6, DACT1, FEM1B, PSMG3, PSD, PHC1, SYCP3, ACOX2, TRIOBP, RPRM, RGS19, PCDHGA1, PDAP1, REV3L, C19orf81, ADAMTSL3, SLC9A5, FARP1, SEC14L4, WT1, TUBB, CPLX4, TRIM67, TRPC3, SDSL, OPTC, TBC1D24, MPZL1, PDSS1, GLRA2, PRKAR2A, SPSB4, CCDC184, ARG2, RUSC2, SYN3, MTFR1L, NFE2L3, FOSL1, AMER3, SNCAIP, SOX12, ZNF641, CAV3, PLEKHG4, SHTN1, MAGEL2, TNFRSF8, LDOC1, NEMP1, NRG3, PWP1, NEK3, BLK, WDR38, CYP4B1, BACH2, EVL, NIPSNAP1, PRDM8, DIRAS1, RDH13, ASB5, PREP, SCRT2, MSANTD1, RNF223, DUSP8, AQP6, CERS6, LIPI, CARD11, OOEP, FGD3, TUSC1, FRMD5, ZNF676, MOB1A, ANKRA2, EPS8L3, DOLPP1, RPLP0, ATP2C2, DTX4, COL6A6, MB, CNRIP1, LHB, SNTG2, KLHDC8A, STAG3, NEURL3, HSF4, C19orf67, LIX1L, C1QL4, GATA3, ZNF443, KCP, POGK, SGCD, TMEM120A, ADAMTS19, PDIK1L, FAM89B, CHFR, SH3BP2, EPHA10, GLIPR2, GET1, PLCH2, SBK1, PLA2G4E, MAP4K1, SHOX2, DPYS, AATF, BAIAP2L2, AVEN, FAM110D, BARD1, ITGA2B, LIN7C, SHROOM2, KCNN1, MYO19, BLCAP, CUEDC1, ZNF613, C3orf62, WDR72, ZMYND19, PIK3R5, SGF29, PKD1L3, FAM221A, ERCC8, FBLIM1, PROCA1, COPS7B, CAMSAP3, MYC, SCAND1, POMT1, SAMD14, VASP, DLK2, KIF12, IRX2, ZMIZ2, LHFPL1, CDK20, ABHD12B, LRRN3, B4GALT7, SHANK1, CACNG8, FCHSD1, MT-ATP6, SLC30A8, GRAP2, RNF123, FRS3, PCDH17, ACAT1, IFFO2, LAMC2, EBF3, CDH8, EPGN, FBXL19, PAFAH1B3, C22orf15, ANKRD44, ZBTB8B, TMPRSS13, GDPD4, ALDH1L2, RHOV, TRPM3, H3-5, SALL3, SFRP4, ILF2, CDH4, KRT7, MAP1B, FAR2, NT5C3A, SMTNL2, MAP2, TM7SF2, NHLH2, RASEF, ZNF428, MRPS6, FZD1, AMOTL2, NREP, HPDL, KCNK7, TJP3, LRRCC1, DUSP4, EHMT1, SPG21, EBF2, RNLS, MDGA1, NEURL1B, EHD1, PGBD1, WNK3, CD70, HS3ST6, TNFRSF13B, FSD2, ZNF282, ZBTB41, FSTL5, SLC22A13, PIP4K2B, PGLS, DBNDD1, MTHFD2L, ZFP57, NUAK2, LY9, NEUROG3, TTLL9, PIAS4, CD80, C1orf94, ADAMTS16, SH3BP5, CRMP1, WDR86, SCN11A, PTP4A1, BTBD9, TRAF1, ENHO, BCAM, CCDC177, ZFP41, GRIN3B, SH3PXD2B, FGD5, HS3ST4, PTPRO, ST8SIA6, COTL1, ZNF704, RPL32, MICU2, ARR3, TNRC6C, NOD2, CNGA2, PRSS53, TSSK4, KIF2A, UCHL1, HILPDA, LRFN1, RFNG, CSRP2, CSK, NOVA1, DZIP1, CLEC12B, CD164L2, KCNJ5, NRP2, TMEM35A, EFNA5, LPAR2, DCX, ABLIM3, PCDHB2, CCDC90B, CLMB, HS6ST1, GAP43, SEMA6C, SPATA9, PM20D1, TBCA, SYT16, DLL3, MICALL2, ZC3HAV1L, ZNF521, PGAP1, MBTPS2, HOXA7, FOXD2, OSBPL5, BPIFB6, XPR1, OAS3, REEP1, ULK2, MEIOC, PFKFB4, CETN1, MYO16, NPNT, KLK4, RHOBTB1, NSDHL, RPS6KA6, ZSCAN18, RAD21L1, GLIS3, MYCN, TOP2B, CDC7, NTS, LCK, LYSMD3, HCN3, FRAS1, NAV1, DPYSL4, HCRTR1, BEAN1, TMEM150B, CAPS2, CIMAP2, RNF183, C11orf52, MKRN3, UNC5CL, NANOS3, PCDH11X, ATP6V1C2, ATPAF2, NUDT2, DMRTB1, HLA-DQA1, FTCD, SS18L1, HMGCR, ARHGEF16, CALCB, PKIA, FGF18, CASP2, CRIP3, MYBPHL, IKZF4, ZC4H2, COL4A4, PNOC, ANKRD2, REM2, STMN1, IRX1, NR0B1, SCAPER, PLCXD3, GPR153, SLC9C1, SCRN2, DOK4, KITLG, HAUS8, NT5C1A, CEP170, CACNA2D2, PRRT4, NAA40, GNAT1, IGSF5, ZMIZ1, CDK5R1, MTSS1, KIF27, GATA2, FADS1, EFHC2, STK36, LIAT1, SPMIP8, NSD2, SOSTDC1, SPX, DUOX1, PPP1R3A, TMEM145, CTU1, MT-ND4L, ADGRL3, NIBAN3, PLXNA3, TCF7L2, DHRS7C, PCDHGA12, REEP6, CKMT2, GPX5, IL22RA1, SIX3, TSHZ2, SEMA5B, ZNF202, ITGB1BP2, INPP5F, MYOZ2, SMARCD3, MYH2, THG1L, RTP2, PFN3, CBFA2T3, ZNF629, TEX9, CENPO, CA10, DNAH2, SLC25A36, RAD9B, BID, DNMT3B, FRMD4A, PMFBP1, C1orf52, LRRC40, SCML4, B3GNT7, CGN, NEO1, LYPD4, CTXN3, COL9A2, WIZ, DPYSL5, MAP9, POLE4, ODF4, MIXL1, BEND4, TTLL1, KIAA0408, CRABP2, PARD6B, TG, ENC1, SLC36A3, HFM1, FGD1, TMUB1, OBI1, HIRA, CXCL13, ODAD3, WDR5B, SOCS1, SERPINE3, BASP1, ZNF408, TIMM9, MC1R, LZIC, PFDN4, TNFRSF14, SVBP, ZNF341, PCNX3, MVD, PHEX, UNG, CCR9, CDIN1, PHTF2, PROKR1, CCDC68, TMPRSS6, MARCHF4, TUBB3, XKR8, DPYSL3, SFRP2, ANKMY2, SNX29, TMEM82, OTOP2, CBLN4, INSL3, TACSTD2, PAX3, FCHSD2, MARCHF3, CCDC166, MESP1, PDRG1, NHSL3, IPO4, ZBTB8A, RAB33A, ZFP82, LASP1, LRRN4, RPSA, ALOXE3, ARMCX6, CCER2, BEX4, DDAH1, RASGEF1C, DOK6, MEIS3, RIMS3, GREB1L, HCK, TMEM229B, GPC2, FXYD7, AGBL1, RASA4, SCN3A, DEAF1, POU2F2, TUBB2B, GPR27, C1orf159, LSM11, AP5B1, MRGBP, SLC25A27, CMTR2, IDH1, ARSI, TMEM202, GPSM1, MEX3D, MYOM2, RAB44, BOK, ZPBP, ACTG1, BARHL1, SPINK13, CAMSAP1, PANX1, CCL28, NCS1, P2RX5, NKAP, CD300LF, MAP3K6, MLLT3, TERT, KRT1, PALLD, PALM2AKAP2, ZNF790, MAGEE2, HEATR9, MARCHF11, FAM3C, MARVELD3, KBTBD12, ARV1, MEX3A, PPM1N, ITGA10, PRSS41, PTGER1, TMEM74B, HOXA1, KSR1, DDI2, BAHCC1, ZNF580, PDZK1, APEX2, ANKK1, TMC2, GSDMA, PRLHR, HDAC2, GRPEL2, BBC3, ZNF296, PXDN, TMEM26, PCDHA12, RASL10B, SFRP5, LIPT1, TUBB2A, DCBLD2, CTNNBIP1, POU4F2, EPHA5, MT-ND3, PARP11, KHDRBS2, ATG12, FARP2, NTNG1, POLR1E, IRX3, RUFY3, MLXIP, DPYSL2, PAPPA2, GMIP, PCDH10, GDPD1, FIGN, CIMIP4, ESRRB, ALG10, FAM162B, PCGF3, FAM229A, TUBB6, SLC12A8, ZBTB7C, C14orf180, MOSPD3, STK32B, KIF26B, PODNL1, HJV, CUL7, KLF12, EPN3, BLOC1S3, YEATS4, ALOX15B, CSDC2, HYCC1, LRP8, FOXP4, CASQ1, OR7A5, MT-ND6, PEX11G, ZBTB37, SMIM22, PCDHA9, NFKB2, GDF3, LRRC14B, AP1S3, PCDHB11, DACH2, CYTIP, M1AP, GFRAL, SLC17A6, CYP11A1, SNX22, EPHB1, HTR2B, PIEZO2, ZCCHC4, IL5RA, HOOK1, ONECUT2, PTCH2, FAM163A, ZNF329, OLFML2A, PCDHA11, PSD2, RTEL1, OBSCN, RIMKLA, KCNV2, STRADB, KLK7, GK2, ECT2L, USP42, HSPBAP1, NFIL3, KLF7, GRK1, DCLRE1B, OR2H1, PCDH18, OTOP3, EFNA2, TAX1BP3, MOB3A, SCUBE3, LRFN5, IRF6, ZNF8, RTN2, GPR139, OPRM1, MRPL50, ZP3, SCX, SOX11, CHAC1, ASIC4, AEN, ZNF768, ST8SIA2, PRDM6, CDR2L, P2RX2, BPIFA2, C17orf100, ACSM2A, RILP, KLK15, MYOD1, EVX1, ZNF697, MAGED2, APC2, SCN4A, APAF1, ZNF250, FGR, TET1, EN2, CCDC57, PRR18, MAPK6, MT-CO1, TRPC5OS, B3GNT6, TAF6L, ZSWIM5, LYPD6B, BCO1, TIGD5, PYGO1, KERA, ARG1, POF1B, MLLT1, MEIS2, MAP3K9, DTX2, IGSF9B, ZNF208, MARCHF9, IHH, TMEM163, MCEMP1, PCDHGC4, PRSS12, SNAP29, SOX4, GRIN3A, NANOS1, NHLRC3, CNIH2, GRM8, STOX2, GRHL3, LHFPL4, POU2AF1, HIC2, FSCN1, PRR36, GRIK1, KSR2, CASP7, WDR27, SDC3, MT-ND2, DCC, C1QL2, CHRNA3, NCAM1, RUNDC3B, SPMIP4, CD72, TMEM38B, PRIM1, NSG1, ISLR2, CCDC120, VPS36, SMAD1, TRIB2, POLQ, PALM3, ANGPTL3, SLCO5A1, PRKRA, BPIFC, STRIP1, CLDN23, RIMKLB, BTLA, TBCB, WNK4, DHX57, PRRC2B, FAXC, PTGER2, FAAP100, RBFOX2, GPR39, MROH2A, DSC2, FSD1, ATAT1, ZFHX3, FAM50B, CHRNB2, PDZD4, MMP24, PARP16, AGBL5, PKLR, MALL, TDRD1, IGLON5, EMX2, PPP1R3D, OPRL1, C16orf86, CCDC152, FBXW9, CXXC4, HTR1D, PRSS8, GFPT1, RIN3, TMPRSS9, CILK1, MAB21L2, SLC38A8, PIP5KL1, PDCD2, ARNT2, PROSER2, SEPTIN3, MVK, TSLIG2, STMN3, MN1, LTBP2, FAM171A2, TEX15, MT-ND4, PDE11A, PNLIPRP2, LINGO4, C3orf52, TRIP13, DUSP2, MMAB, LHX1, POLRMT, TMTC2, ANGEL1, NOL4L, SERPINA11, DPEP2, MED11, VWCE, WDHD1, KDM2B, CTU2, FAF1, THOC5, RNF19B, NECTIN1, SLC67A1, FAM20C, KCNK10, TECTA, CYB561D2, KIDINS220, CLEC3A, MB21D2, FABP5, EBF1, DPF3, N4BP2, IL17D, UBAP2, CCDC28B, TGM6, ASB18, DENND1C, ZNF385C, MT-CYB, RNF182, ISOC1, DCLRE1A, AFP, RUNX1T1, ZNF512, AGTR2, RASIP1, CDKN1A, ARL5B, PNPLA3, MANSC4, LOXL4, PRIMPOL, SAMD10, USPL1, HAS3, JAKMIP2, ZBTB46, MAPRE1, PODXL2, PAX6, TFAP2B, KLHL18, L3MBTL3, LRRC3, LRFN4, RASSF1, IGSF9, CASK, PCDHA10, MT-ND1, CAPN7, SSH1, PAK3, NXPH3, VSTM5, EBI3, ESRRG, SLC1A6, TCEAL7, LAT, CLDN6, ERICH4, DCAF7, SPDEF, MTX2, SLC29A4, KRT81, PRSS27, SPAM1, ANO5, TRIM35, C3orf18, TBX22, TAL1, TTC24, TMEM183A, GXYLT2, CDH23, CXADR, BARHL2, GRAMD1A, TRIM15, PLEKHD1, NASP, PI16, CFAP58, MAP6, SNRPN, NUBP1, ATP7A, CCDC160, GPR21, NLN, SH2D7, CPT1B, RBMX, TMEFF1, SPEF1, SRGAP1, MGAT4C, FBXO30, KLHL36, GCNT3, TMTC4, LAMA3, IRS1, CCR8, GNG10, PTPRH, RASGRP2, MT-CO2, VASH1, PPIL1, COX6B2, PSME1, PARP10, MSANTD3, B4GALNT2, CCDC158, SACK1G, SANBR, SIRT6, ZNF420, CHRNA2, ADCY10, HBQ1, ZNF558, MCF2L, TESK1, ARRDC4, CILP2, KLHL14, SH2B2, CCSER1, PBX3, BZW2, MPP7, TCERG1L, HOXB1, ANAPC5, C6orf118, MATCAP1, RCAN3, ORMDL1, GBGT1, TARBP2, DLG5, PIGW, HSDL1, RND3, VWA5B2, NPAS3, TEKT5, ADGRG2, APOC4, CHST6, SLC7A11, DBN1, DOK3, MEX3B, MGST3, LONRF2, GPT, FOXD4, PCDHA7, DSCAM, GFOD2, CAMK2N2, AKAP12, ONECUT1, TUFT1, TREH, IGSF3, SH3BGRL, TAS1R1, DUSP12, CPA2, MARK4, GNG2, LGALS12, NLRC3, RYR1, BZW1, TTC9C, EXOSC8, SALL4, TBC1D16, FASTKD5, ARHGEF7, CLRN2, SESTD1, DVL3, ZNF583, NNAT, OLR1, DCST1, FAM117B, PCDHB3, TPGS2, SLC16A13, FBXO17, MROH2B, DDA1, HMGCS1, DCTD, FSIP1, TTLL12, SEPHS1, BDH1, CSRNP3, CDA, MSC, EXOG, ZNF711, HINFP, POLR3B, CNOT9, PAK6, CDHR1, DCAF15, NECTIN2, TBC1D12, SLC16A14, DCAKD, PHF5A, TMEM139, MYCL, FRMD3, RBM14, FOXO3, ACER1, DTX1, LRG1, BLOC1S6, ZNF546, SRSF3, GNAT2, JMJD4, YBX2, DHRS13, SP140, KCNH4, TIMM17B, RFC3, GPR176, HLA-DRB5, SHB, OTP, MGAT5B, KLF11, H2BC5, PPM1G, PRR22, MARCKSL1, DKK1, VAC14, COL26A1, LHX5, CYP2S1, CMPK1, NKAIN1, EPHA3, UBE2E3, CCDC6, ERN2, APOA1, RNF2, DCHS1, COL10A1, IFT88, WDR31, YKT6, EPB42, VWA7, TSN, DNMT3A, DNAH11, EBF4, ZNF618, RP1L1, MMP25, DTNBP1, PALM, TAFA4, HTR7, OR1L8, FUT7, KCNRG, BHLHE23, USP22, AFAP1, POLR2I, FABP12, ZFHX4, BCDIN3D, SEMA3F, DUS3L, ASXL3, MATN1, YBX1, DHTKD1, KCTD7, EEF1E1, ATP6V0A4, SERINC4, EIF4G2, CTNNA2, CIMIP6, PPIP5K2, ARHGAP33, MLLT11, AFMID, ZAR1, ZBBX, RACK1, TUBA1A, EPCAM, L3MBTL1, JAZF1, PURG, C2CD4C, DOK5, CCDC116, ZBED3, SLC5A6, KLHL33, SNIP1, ZNF593, BPIFB2, DUOX2, KPLCE, PIH1D1, PCDHGA2, ASCL4, EPHB2, B3GNT8, PPP1R14C, HS3ST5, ZFP90, COMTD1, RFX7, SHD, HAL, KCNH6, ZIK1, ANO7, CDK15, INSYN2A, RAB3D, NKAIN3, SCUBE2, SLA2, SIT1, GRIK2, FAT4, SLC29A2, SLC35F1, PCDHA3, TATDN2, NME6, SLC39A11, GTF3A, TRPM1, ASPDH, PCDHA6, KLHDC10, ZBTB6, BEND5, PPP2R3A, ZBTB2, EDARADD, MUC5B, TTLL6, KRT8, TFAP2D, SPEM1, HTRA2, KCTD8, PRDX2, CRLF2, UPRT, WSB2, ERC1, AQP5, TTLL4, ZNF565, URB1, OR52N4, GTSF1, ADAMTS10, ZNF358, AGO4, UBE2D1, CCNA1, CATSPER4, STMN4, B3GAT2, GREM1, LIMK2, ROBO1, FBP2, MT-ND5, CRYGB, TAT, RPL15, TSEN54, CAPN10, TOP6BL, STPG2, FAT2, METTL17, TLCD3B, EXOC2, ZNF518B, RTP1, ETNK2, VOPP1, SH3RF1, SPATA32, LMO1, SARM1, IKZF1, KLHL8, AOC1, PDP2, BHLHA15, ATAD5, CSRNP2, DENND2C, YDJC, TFAP2A, DYDC1, CASP3, OR2V2, LHPP, ACTC1, EEF1B2, ADAMTS15, HYAL2, SEC14L3, SYT14, CYP26C1, PPP1R14B, AACS, PPP1R26, RNPEP, TEX44, ZNF454, TES, AMER1, ST8SIA4, ST6GALNAC1, CCDC88C, MKRN1, KCNA10, MTHFD2, KRT26, INSRR, RP1, AGAP1, PLPPR1, DRC2, CABLES2, CCDC87, BRINP3, ICA1L, SPIN4, SH3GLB1, RPL30, B3GNT5, CENPT, HSF2BP, BACH1, BTNL9, KLF8, STYX, CORO1C, COA4, HAUS7, CRY1, PRELID3A, TKFC, SLC27A3, GJB3, SPNS3, INHA, CYP4X1, SH2D4B, NF2, SIMC1, TUBE1, MISP, MPPED2, DCLK2, WFDC9, GJD2, NTRK1, TREML2, COL8A1, ZNF354A, PCDHB8, ZNF213, SBSPON, SH3YL1, LRRC49, VSX2, DPY30, PBLD, TNIP3, PASK, LMX1B, IRX4, HECW1, RBP1, SYCE2, FDPS, IFNLR1, PTX4, DMC1, MACROH2A2, CCDC89, AADAT, NCKAP5L, ACTL9, UPK3A, DCSTAMP, VPS37D, BDKRB2, TUBA1B, EXD1, TENM2, FCHO1, MFAP3, ZNF579, MXD3, PPFIA2, ZNF267, NKIRAS2, NR5A2, MAPT, IGDCC4, CACNB3, CRCP, STX7, VASH2, ZNF184, MMP19, ESPNL, RBM4B, C2orf76, DGAT1, MECP2, MTNR1A, IL27RA, METTL24, ACVR2A, SDC1, BROX, PLK5, ZFPM2, CRACR2A, MACC1, ZMYND15, ZP1, PMVK, ARMC7, TAAR2, ZNF846, ZNF551, YBX3, MARCHF1, PLEK2, UBE3D, PTPRCAP, LHX9, ELOVL2, RAF1, NOVA2, PLEKHA8, ADPRS, KIAA1549, SCN10A, PCDHGA7, C1D, MTCL2, USB1, ALKBH4, MAST1, RBP3, ACBD7, KIF3B, SERINC2, PCDHA13, PLA2G2F, KCNH8, HSD17B1, KCTD5, GNB1L, FHDC1, SPRYD4

Column: 41380_2022_1621_MOESM2_ESM.xlsx-S1-gene_sets-Embryonic_midbrain_nucleus_neurons
Caption: All **1**  Supplementary tables
Genes (1596): MB21D2, NKX3-1, PRKAR2B, GNG2, ZNF93, CAPRIN1, SDC3, PAQR3, PFDN4, CELA3B, BEND5, RASSF10, TMEM183A, CHRDL2, NPC1L1, ACAT1, ACVR2A, KLHL36, CASP2, HCN3, COMMD2, PCDHA4, KLHL1, F2RL3, HECW1, CPT1B, PYGL, MTNAP1, ZFP57, TOX3, NYAP1, DDX39A, DOK5, OSCAR, TRUB1, TRIM67, ELOVL2, SLC30A2, OTX2, C8orf89, RARA, PTPRH, DACT1, CARM1, TP53INP1, ADAMTS19, ZNF717, RASSF1, IHH, STX19, ARMC10, ARG2, GPR132, CACNB3, TMEM74B, RIMKLB, DERA, RBM12, ATAD3A, FHIP2B, NOVA1, TMEM121, LRRC8B, SACK1H, HINFP, OR6X1, FOXRED1, EID3, RFX8, PCDHA13, VPS36, S100A10, CASP3, TRMO, NRTN, TAS1R1, EEF1G, APC2, MICAL1, CLMB, CLDN23, ADAM8, RPL38, TMEM132E, SLC25A30, XPR1, NFIL3, HDAC2, ZNF8, FGF23, SMARCD3, ATP5IF1, PSMA8, KCTD15, TRAF3IP2, EFNA2, PCGF2, MTFMT, KLRG1, MT-ND5, FRMD3, TMEM236, PRDM6, MLXIP, ELAVL3, BAZ1A, DPYSL5, C8orf58, PCDHA2, SPACA9, STN1, CFAP91, MEP1A, SMPD3, ADAT3, BACH2, ADGRA3, STMN1, EPB41L4A, L3MBTL3, NPAS3, TM7SF2, TAFA4, GEN1, ZNF282, PDCD2, LEFTY2, NUP43, A1BG, MT-ND4, DKK1, RRP15, CHRNA3, PCSK9, ANO10, ITGB1BP2, ISOC1, CBX2, CNOT9, FGF19, CHKB, POP4, HNRNPH3, EIF4EBP2, PLEKHO1, OSGIN2, POPDC3, DDAH2, MNMIP1, NME6, LIPT2, UBE2QL1, SUMO2, ISLR2, ESRRG, MEX3B, NOX4, EML4, FOXO3, TONSL, LRRC38, EHD1, ZCCHC4, ACTL6A, NDUFAF2, PDCL, GLIPR2, VEZT, NXN, ATP5MC1, CDCP1, DHX57, NEDD1, PRR3, RPS18, PHOX2B, SNCG, VOPP1, OTULIN, WBP1, MAFB, INO80B, RBMS3, MT-CO2, RND3, PRR11, OR2V1, MAP6, NTF4, LDLRAD3, FSCN2, PPP1R1C, TCAF2, SELE, LRP8, AOAH, SCYL2, UXT, ZNF202, MEX3D, CEP70, IRS1, RALB, KCNK9, RPS7, CBX8, PCDHGA6, TCHP, ADTRP, TRAF4, ENTREP1, PIK3C2G, UCHL3, PHOX2A, INO80C, PGBD1, MMGT1, MSH5, MARCHF11, FAM89A, DPYSL4, JMJD7, MAGOHB, MYO19, EPPK1, PHC1, LONRF1, ST8SIA2, NME2, SNCAIP, SLC24A5, EIF3E, HILPDA, RAB30, FAAP24, FASN, EPB41L5, ADGRG3, B3GNT6, HLA-DRB5, MYEF2, METTL25, RALGAPA2, ZNF669, ZC3HAV1L, PLPPR3, SETD4, TRIM36, ZC4H2, FAT3, C1orf53, CIMIP5, CCL28, FGF18, MYO15A, MMP23B, TAF4, HAS3, FABP5, MCF2, DOC2B, SESTD1, MT-ATP6, GNB1L, TTLL8, EIF4A1, C1orf50, OBI1, PI4K2B, ABLIM1, GAB2, RGS2, FHIP1A, ALKBH3, ALAD, BBC3, FPGS, PIGX, DYRK2, YKT6, TUBA1B, NHLH2, B3GNT7, TNFSF8, STYXL1, SETDB2, ZNF329, NYAP2, SERINC4, DHX38, TM4SF4, DUSP4, INPP5F, RFC3, SPIDR, CMKLR2, OR4D5, CDH8, ERCC2, LRRN3, ZBTB5, POU4F1, MEGF11, RIBC1, SLC25A41, IGDCC3, LRRC42, SEPTIN6, RALA, IKZF3, GMIP, LRRC75B, PLXNA3, SPTLC2, OSBPL5, GALNT12, CFAP57, MAST2, MMP24, DNAJC22, AMER3, SH2B2, NKAPL, WDR72, TUBB2B, RPS10, CARHSP1, LY6D, MAP1B, EVL, FBXL7, APOL6, ALLC, IRX1, MARCKSL1, RPL35A, ABLIM3, TPGS2, RNF126, RPL7, MSGN1, KLF7, SOX4, SLC18A3, CSNK1E, MT-CO1, GPR156, SLC66A2, TSSK4, RPL39, TMEM150B, SCN11A, CLIC3, YBX2, SCN3A, SAMD14, LIG4, NUP54, CCDC62, PABPC4, PTGER2, AKT1, ZSCAN22, GAP43, LHX1, MED10, RDH12, TRA2A, LYPLA2, MCRS1, RIC8A, CLCA2, TTC4, ACVR2B, PMM2, KCTD5, SYTL3, POU2F2, ST7, PIK3CD, PRKAR2A, DPYSL2, SPIRE2, L3MBTL4, RPS6, TAF13, NKIRAS2, GPR27, ZNF786, AQP5, OSBPL9, INTS12, PWP1, ZNF613, TSHZ3, TSEN54, TUBB, FREM2, EXD1, NYNRIN, TRIM71, BZW2, MYOZ3, FAM131C, PRSS12, DLL3, LRRC49, TRIM6, ZCCHC14, PIM1, ASB18, LCK, GRM4, RPL12, ZNF428, L1CAM, SLC35F2, PLCH1, BASP1, MAML3, PRPF38A, GARIN3, GNAT1, MAP4K1, RNF38, C17orf100, CMPK1, TFAP2A, TLL1, CORO2A, LNX2, CENPO, TUBB6, OR5H6, DKKL1, GFOD2, PACRG, JUP, FAAP100, PAFAH1B3, PREP, DDIAS, ZNF22, PNLDC1, TBX20, MYO1H, MT-ND4L, ZNF830, NUDT3, TMEM35A, TDRD1, AURKC, DCPS, RPS3, WDHD1, PILRA, CABP2, SH3GLB1, UBTD2, DNAAF1, STK32B, CRCP, SLC5A12, C1D, POLA2, UNCX, CCT6B, TPMT, ZFP90, FAM171A2, PLEKHA8, DENND1C, IRX2, SHC2, KCNN1, GLRX, NANS, CDR2, VAV2, SERPINE3, GNG10, ATP7A, WNT2B, SLCO5A1, DDX49, DPY30, DNMT3B, BRCA2, UBE3D, ZNF865, PRSS27, TMEM39B, PCBP3, TPPP3, SACK1G, EIF1AY, CDK15, RARS1, GK5, RBM4B, AMIGO3, NTNG1, FIZ1, MT-ND3, ZSCAN21, SOCS6, MT-ND1, ERH, CRB1, MROH2A, SFMBT2, XPA, FSBP, HNRNPH1, TMEM221, STMN3, MAPK6, FMO4, SERPINB7, RPS16, CYP4X1, POSTN, GRPEL2, CAPN1, RP1, VWC2L, PPIL1, RIN2, TBC1D16, TTC22, MAP3K6, ANAPC5, IL31RA, MYCBPAP, TMA16, FBRSL1, CASP9, SEMA4C, MBD6, ZBTB25, RPL37, CIAPIN1, GABRR1, CHIC2, PDAP1, TRIM35, PIK3R1, JHY, ZSWIM5, SOX12, DNAH2, AKR1B10, ANKRD42, SLIT2, PPP1R18, CTTNBP2NL, IGSF3, COX6B2, MEIS3, SLC5A7, ZNF146, CHAT, EHMT1, HAUS7, MEX3A, ADGRL2, IGF2BP3, RPS26, PFN4, SPEF1, ZIK1, OR7A17, MAPRE1, SCAND1, PARP8, SEPHS1, GPR85, CXCR4, NOXO1, NYX, OGFR, PAX3, NUP107, ZNF846, SLC16A14, HAUS8, TTLL12, BTF3, EGFLAM, APRT, DMBT1, PCDHB15, ZNF711, GALNS, TAX1BP3, ARV1, CTNNBIP1, LRFN3, FHDC1, DOCK7, DTX4, LRRC75A, ADAMTS7, ALDH16A1, KCNU1, PTPRO, LHX4, ZNF567, CFDP1, ACLY, MEOX2, MLLT11, RPL32, ECEL1, ZNF334, RPL14, PID1, NCKAP5L, RPL22, MAP3K9, SGF29, CEACAM20, RPS21, AMOT, DCHS1, RUNX1T1, H2BC5, IDH1, MDGA2, B4GALT7, MEIOC, PROB1, ATP8B3, GPC2, PIGB, MACROH2A2, HTR2A, COPS5, TFAP4, NTMT1, RPS19, TAF5, RNF217, IGLON5, RASSF7, MED22, MOSPD3, RNF152, NUDT15, KCNJ5, DUT, RGMA, PITX2, ATP7B, SAMD5, TNPO1, RPLP2, SMUG1, GCKR, PANX1, DACH2, KCND1, CCDC15, USP3, CWC22, BEND4, TUFT1, CCDC125, ZNF558, CD2BP2, KCNH4, POLH, ZSCAN2, KISS1R, MAPK11, CAMP, RXRG, UCHL1, RBMS1, ZBTB41, FAM227A, GRAMD1A, ARRDC1, PTCH2, NCK2, VASH2, PCDHB12, ATP6V0A4, NIPSNAP3A, RPL23, ATP12A, INIP, MN1, CLCNKA, MLLT1, PPP2R3A, DCTPP1, TMEM200A, SYT14, CDIN1, EMX2, HOOK2, MAP2K6, CACNA1H, GPSM1, NHSL3, NR6A1, WDR86, ZSWIM4, CCDC150, TSHR, MKRN3, GTPBP6, FBXL19, MPPED2, CCR2, PLA2G5, NATD1, CCT4, ZNF471, GLMN, PDSS1, PHPT1, GEMIN8, MYLK4, CWH43, SDK1, RPL37A, LIMK2, ORMDL1, HOXA1, IRX4, RPL15, NKAIN1, AMPD1, POLR1E, CCNB3, BACH1, ZNF512B, JMJD6, UCK2, GPRIN1, TFPI2, EOMES, RPUSD2, PRDM4, CYP51A1, ZC3H7B, ST3GAL1, MARCHF9, OCA2, SLIT3, SNTG2, PDE7A, STRIP1, ZNF316, PRRT4, MYOZ2, HOXD11, NOP53, NRP2, EYA1, TMCC2, SMTNL2, CENPT, PTCHD1, EHBP1, ST6GAL2, TYMP, FRMD4A, INSL5, TUSC1, RDH13, EEF1E1, RAD9B, SH3PXD2B, YBX1, ADAT1, METTL3, B4GALT3, CHRNA4, RBFOX2, NUGGC, MOB3A, YAE1, AP1M2, PGLS, PTGDR2, MBTPS2, SLC2A7, AVIL, MOSPD2, ARMCX6, TMC2, ZFP82, IL11, IL12RB2, SIT1, CBFA2T3, SH3BP2, NIPA1, MARS2, TTI1, SSH1, TLE4, SPSB4, SPAST, MORC4, SEMA6D, ZNF354B, TTLL1, GUCY2D, ISL1, CLDN17, MARVELD2, LRCH2, RGMB, SPRYD4, HSDL1, RPL35, JAG2, OSBPL10, AIFM2, HPDL, KLF8, TEX15, BBIP1, PATL1, TLE1, GPAT2, NEUROG2, OLFML2B, ARHGAP33, LIN7C, ATP5PO, BAZ2B, TBCD, NNAT, GULP1, RITA1, JSRP1, SIK2, ARID3B, CFAP20DC, ARHGEF37, EIF4G2, MYCL, MMRN1, NEURL1B, CTIF, CAMSAP1, SOX11, KIF21B, IGF2BP2, LPCAT1, ZNF668, ZNF775, RDH8, ANKS1A, PABPC1, FBLN7, GCC1, LEFTY1, MIDN, ZFTA, SPAG7, ILF2, PFKFB3, TCERG1L, WSB1, BTBD9, PRRC2A, RPA3, ANKRD66, ST6GAL1, GTF2F2, BFSP1, ZBTB46, TSTD2, METTL17, MARCHF1, SLC27A3, GREB1, SLC28A3, EEF1A1, PCDH9, OTOG, PPP3R2, SOSTDC1, SGPL1, DRAXIN, ZNF579, IQCJ, HES6, ARNT2, SCTR, SDC1, HACD1, SAMD11, TRAFD1, ARL11, RAD51C, KIF26A, OTX1, ANK1, SEMA3D, HNRNPA0, FAM111A, RPRM, VWA5B2, POLI, DCX, RPS12, ATAT1, KHDRBS2, RFX7, YY2, FBXW9, HOMEZ, AATF, PAPOLG, NEFL, BRD3, PALM3, SVBP, INA, TTLL10, GPR139, NAT1, TMEFF1, NCAM1, RPL21, MT-ND2, CUL7, FEM1B, SEC16B, SYN3, GFRA3, PHTF2, PCNX3, SAV1, WDR70, ASH2L, BHLHA15, CACNA1B, FGF13, GPC1, NKAIN3, NF2, SDK2, IMPA2, OXGR1, RACGAP1, PTH2R, UNC13C, DEAF1, RHEBL1, TEKT2, NIBAN2, SNX11, CYTH2, NEK8, MYT1, TRADD, GSTA3, SLC67A2, AP4M1, PRKRA, GDNF, PCDHGA11, FAM110A, PRDX2, CD180, CRABP2, HS3ST3A1, MRM1, CACHD1, LYPLAL1, RTN2, LHPP, ACO1, COTL1, NDUFS4, CDC42EP2, GRHL2, ZNF184, EPCAM, MORC1, PBX3, TCP11L1, CXXC4, RPS20, MTFR1, FBLIM1, BATF3, ZNF319, IGSF9, PIWIL1, RPL30, ZSCAN29, NCOA5, ADAMTS9, DHRS11, ALDH1L2, NHLRC3, AUTS2, ZNF618, IBA57, SIAH3, SARM1, MTFR1L, SHMT2, THAP4, HNF4G, MDGA1, ALG10, CD276, CLEC1A, RPS28, BEND3, ECT2L, LHX5, EEF1B2, PRR36, DNA2, POLB, ZNF112, MAST1, MCU, ATP6V1E2, ZNF804B, BEND7, PARP2, MAK, ZNF551, SIM2, P2RX2, TES, PHF5A, TIMM8A, RPL8, NANOS2, SNAPC3, POLRMT, CFL2, NEUROD4, CNGA3, CLRN2, RAF1, TRIM10, EEF2, RACK1, ZNF780B, CAMSAP3, EIF3H, PEX12, FAM163A, FDFT1, MON1A, MICALL2, KRT19, ZFHX3, CSRP2, TSHZ2, RPLP0, PYCR3, DHRS13, ACER1, GNAI3, TECTA, CENPH, ZBTB8A, RPL10A, BLOC1S1, RAB25, PCDHGB1, EFNA5, DIS3L2, TEX26, C1QL2, WNK2, SEMA6C, RECQL4, VASH1, HMGCS1, YPEL1, SH3YL1, REEP1, FAIM, FAM50B, GRIN2D, CFI, VASP, ADAD2, POU4F2, FSD1, TRIM16, TPH1, CLMP, ADH7, ZNF641, TGM6, PLEK2, CORO1C, DCAKD, SCN4A, HYCC1, LAMA3, SLC29A4, CABLES2, GIPR, SOST, NKX6-1, RBP1, NR2F6, KLC4, F11, BAX, BPIFB2, TBC1D25, RNF138, DMRTA1, TIMMDC1, JCHAIN, TARBP2, NME1, LDOC1, AOC1, MED18, DUOX2, HIF3A, TEX22, TSG101, TXNRD3, SMARCB1, CDC42EP3, DMRTB1, TLCD3B, TUBA1A, SLC7A11, ZDHHC12, DCLK2, FAM78B, TRIOBP, MAGED2, FARP1, SEMA4G, DBN1, TYSND1, SLC10A6, SLITRK6, CEP72, H3-5, GARIN5A, CCDC186, EBF1, RPL18, AGL, DNMBP, MT-CYB, TRNAU1AP, TAL2, DICER1, TJP3, C1QL4, PPP2R2B, RNF207, CELA2A, FDXACB1, PCDHA11, SHISA2, RBMX, TGFBR1, RUSC2, PDCL3, EPB41, ZBTB12, JMJD4, P2RX3, MRPL52, PTPN7, DPY19L2, STMN2, SHKBP1, JAKMIP2, RAB3D, NONO, PCDHA1, MAPT, CXCL13, FCGBP, EARS2, CLASP1, SCN9A, THOC6, ABCC6, PAPPA2, MATN3, AADAT, HEATR9, LMNB1, ASXL3, HS3ST3B1, GDPD5, ACAP1, AFAP1, TNFRSF13B, SDHAF1, MATCAP1, GTPBP8, MT-ND6, ARMCX2, ZBTB40, MGAM, SLC18A1, MAD2L2, RNF7, ARK2C, TBC1D13, PIEZO2, OR4D11, SBF2, PCBP4, PRMT6, DCAF15, ACTG1, RAD9A, KIAA1549, ASPDH, ZNF821, CACNG4, FBXO46, SBK1, OR2AG2, SMURF1, RNF185, CHD7, KERA, RTL1, GRWD1, TMTC4, DCLRE1B, SHD, PRPH, NPFFR2, HSD17B7, RGS3, MBNL3, NRG4, ATP11C, KIF26B, SCX, SRSF3, TUBB2A, NT5C3A, CXADR, RWDD2B, STK36, EPHA8, GUK1, GDPD1, KCP, CAD, RPS9, RUFY3, DUSP12, CCDC170, MPP7, CTSE, BPIFA3, FDPS, CCT2, MGST3, SRGAP1, EZH2, CCDC88C, TET1, SLC2A4, ZNF182, TMEM44, HIC2, SNRPN, CTF1, PMFBP1, FAM170A, CIMIP2A, GJC1, GPR143, PTPN1, ROR1, TTC5, ATXN2L, FAM110D, NEURL2, ZNF512, EBI3, CCDC120, SS18L1, CPS1, SRL, ZBTB8B, RPF2, MYO1A, NEIL3, GEMIN7, KDM1A, MRGBP, APAF1, RALGDS, TBCA, IL20RA, EXOG, SFRP4, COX6B1, ZNF646, FAT4, LZTS1, PCDHGA2, CASZ1, PIK3C2B, MYCN, ADGRF3, ARK2N, NXPH4, SEMA4F, GYS2, NT5C1A, PPIP5K2, PKD1L3, FNDC7, HNRNPAB, OBSCN, ZNF597, KCNH8, CHRNB4, DPYSL3, SNAP29, UNC45A, STAB2, TFB1M, EFHC2, PRSS41, ARL5B, USP26, SH3BP5, STK40, RAB33A, JAK3, FXYD7, LIN28B, ONECUT1, ZFP41, RPS23, GPT, ZNF25, GARIN1A, TUBB3, PLA2G6, TMEM238, PPP1R3D, ESRRB, TMEM266, SACK1B, LMBR1L, ZNRF2, SAMD10, ABRACL, FABP12, ACTB, DHTKD1, HCN4, OR11H6, ZNHIT6, ZBTB39, REM2, MED11, EPC1, MMP11, CRMP1, SEMA3A, LSM5, MARK2, IGFBP5, LIG1, ISG20L2, PXDN, NR0B2, ADAMTS10, SPP2, VPS9D1, SEC11A, CILP2, C16orf46, VSTM5, NXF3, VMA22, RAPSN, NREP, RPS5, COX19, RNASEL, FOSL1, CLEC7A, SLX4, AKAP12, AMER1, EYA2, FIGN, CSRNP2, MOV10L1, GARIN2, NR2F2, IL33R, NEK3, CCDC184, SRF, ENOX1, ESYT1, ZBTB26, MIXL1, ZNF519, CDC42BPG, GLIS3, ZNF496, TGFB1I1, SIRAL1, POU2F1, TERB1, MVK, BICDL1, GPR63, DTWD2, EXO5, MYC, DHX29, MPZL3, HS3ST5, IFNLR1, NT5DC2, MAP4K4, MLLT3, CNST, HSD17B10, PDRG1, MYOM2, NSMCE1, LMNB2, B3GNT5, YBEY, BTNL9, NFATC2IP, HAL, TG, ADAM19, TVP23A, UTS2B, ELAVL2, PIRT, RAC3, CRACR2A, ABCC10, TMEM120A, ZNF676, SMAD2, LCA5L, PSMB5, CPSF6, CDH2, KRT39, NOL4L, PPP1R14B, PVALB, RBM4, ZNF454, CCT5, ZNF526, FAM20C, GUCA1A, PCGF3, NCBP3, VARS2, CLXN, ERCC8, CCDC97, CEP170, MIF, LRRC3, DMRTA2, TRIB2, TRIM15, MARCHF4, CLGN, NSA2, ROBO2, NSUN4, TOX2, GPR20, ZNF385C, GDF11, ZNF784, PLA2G4B, LZIC, TULP2, ENAH, ASNSD1, NOVA2, GPR150, MISP, KANSL1L, POLR3G, TMEM132C, PKIA, NIF3L1, ABCA13, CCDC28B, PATE2, EDARADD, PAOX, RASIP1, NOAZFP, SUPT7L, RPSA, RPS13, SBSN, SLCO1B3, ACBD7, ZNF606, DOK7, RPS27A, ZNF623, REV3L, EPB42, SHTN1, TSPAN6, RPL7A, FAM89B, PRKX, NLN, EPHB2, KDM2B, USP22, FOXA2, VPS72, SCRT2, KRT20, TTC28, PLPPR1, CCDC86, CFB, FNIP2, TMEM229B, ONECUT2, NSDHL, CYP26C1, ADAMTSL1, ARVCF, APBB2, MANSC4, MEFV, LSM11, STAC, DHX34, WDR83, IRX3, STMN4, CCDC40, PXYLP1, ZNF768, WDR59, HYAL2, SEMA3F, ELAVL4, CCNG2, RTN4RL2, CAPN7, POLR2I, TMEM242, PDZD4, CEP120, MAST4, RANGRF, RPS24, POGK, CPT2, SCN10A, FAM117B, MT-CO3, IGFBPL1, SLC38A2, STK38, FOXD2, SPTA1, AMN1, CRYBB3, SLC16A13, ZNF250
